Paper: PMC12208467
Source: Rummagene, which extracts columns of genes from supplementary tables. Genes are given as human symbols even where the study used another organism, and not in the table's order.

Column: pgen.1011755.s006.xlsx-TableS2-Unnamed_0
Genes (496): AAAS, AAGAB, ABCA1, ABCA4, ABCB11, ABCB4, ABCC2, ABCC6, ABCC8, ABCG8, ACAD9, ACADM, ACADVL, ACAT1, ACE, ACOX1, ACP5, ACSF3, ADA, ADAMTS2, ADCY10, ADD3, ADSS1, AFG2B, AFP, AGXT, AHI1, AIMP2, AIRE, ALDOB, ALG1, ALG12, ALOX12B, ALPI, ALPK3, ALPL, AMHR2, AMT, ANO5, APBB1, APOE, APTX, AQP5, ARG1, ARSA, ASAH1, ASL, ASPA, ASPM, ASS1, ATM, ATP5MK, ATP7B, B3GALNT2, B4GALNT1, BBS1, BBS10, BBS12, BBS2, BBS7, BCKDHB, BCS1L, BEST1, BNC2, BPGM, BRCA1, BRCA2, C6, CA2, CABP4, CAMTA1, CAPN1, CBS, CC2D1A, CC2D2A, CCBE1, CCNO, CD55, CDHR1, CDK10, CENPE, CEP152, CEP290, CEP41, CEP55, CEP57, CEP63, CEP83, CERKL, CFAP298, CFTR, CHKB, CHMP1A, CHRND, CHRNE, CLCN2, CLCNKB, CLDN19, CLN5, CLRN1, CNGA1, CNGA3, CNGB1, CNGB3, COG5, COL18A1, COL27A1, COL4A3, COL4A4, COL7A1, COQ4, CPAP, CPLANE1, CPS1, CPT2, CRB1, CSGALNACT1, CSPP1, CTC1, CTSC, CTSK, CUBN, CYP11B1, CYP11B2, CYP27A1, CYP2U1, CYP4V2, DAP3, DDX11, DGAT1, DHCR7, DHDDS, DLD, DNAH1, DNAH11, DNAH5, DNAH8, DNAH9, DNAI2, DOCK6, DOCK7, DONSON, DPYD, DPYS, DRC2, DST, DTNBP1, DUOX2, DYNC2H1, DYSF, DZIP1, ECE1, ECHDC1, ECHS1, ECM1, ELAC2, ELP1, EMC1, EMP2, EOGT, EP300, EPCAM, EPG5, EPHB2, ERCC1, ERCC6L2, ERCC8, ESCO2, ETFB, ETFDH, EVC, EVC2, EXOSC5, EXTL3, EYS, F11, F5, F7, F8, FA2H, FAH, FAM161A, FANCA, FANCC, FANCE, FANCI, FASTKD2, FBXO7, FDPS, FERMT1, FGD4, FKRP, FKTN, FLG, FLT4, FLVCR1, FMO3, FSHB, FTCD, G6PC1, GALC, GALNS, GALNTL5, GAMT, GBA1, GBE1, GCNT2, GDAP1, GDAP2, GEMIN5, GFER, GFM1, GHR, GJB2, GLB1, GLDC, GNE, GNRHR, GPHN, GPSM2, GYG1, HACE1, HADHB, HAX1, HBB, HEXA, HIKESHI, HKDC1, HMGCL, HMGCS2, HNF4A, HNRNPA1, HPDL, HPS1, HPS3, HSD17B4, HSPG2, HTRA2, IDUA, IFT140, IFT80, IFT81, IGFALS, IMPDH1, ITGB4, IVD, IYD, KARS1, KCNJ1, KCNV2, KCTD7, KIAA0753, KIF7, KLKB1, KMT2C, KNL1, KRT14, KRT8, LAMA5, LCA5, LDLR, LEPR, LHCGR, LIFR, LMBRD1, LMOD3, LPIN1, LRP5, LRTOMT, LSS, LTBP2, LYRM7, LZTR1, MBD4, MC4R, MCCC2, MCOLN1, MECR, MESP2, METTL23, MFN2, MICU1, MLC1, MMP21, MMUT, MOCS1, MPDZ, MPEG1, MPL, MPO, MPV17, MRPS34, MSH2, MSH3, MSH6, MSTO1, MTHFD1, MTMR2, MTO1, MTRR, MTTP, MVK, MYBPC3, MYO15A, MYO7A, NAE1, NBAS, NBN, NDUFA6, NDUFAF3, NDUFAF5, NDUFAF6, NDUFS4, NDUFV1, NEB, NEFL, NEK10, NGLY1, NPHS1, NSD1, NTHL1, NUP107, NUP188, NUP214, NUP93, OAT, OCA2, ODAD1, OPTN, OTOF, OTOGL, OTUD6B, P3H1, P3H2, PAH, PCBD1, PCCB, PCDH15, PDE6B, PDZD7, PEX1, PEX2, PEX7, PFKM, PGAP1, PHF3, PHYH, PI4KA, PIBF1, PIGV, PKD2, PKDCC, PLA2G6, PLCE1, PLD1, PLEKHG2, PMFBP1, PMM2, PMS2, PNKP, POLG2, POLR1C, POLRMT, POMK, POMT1, PPA2, PPIB, PPM1K, PREPL, PRF1, PRKN, PROKR2, PROM1, PSEN1, PTPRQ, PUS3, PYGB, RAD50, RAD54L, RAG2, RCBTB1, RDH5, RECQL4, REN, RFX6, ROBO4, RP1, RPE65, RPGRIP1, RSPH4A, RSPO4, RTEL1, RYR1, SARM1, SCN4A, SCN9A, SCNN1B, SCYL1, SDHA, SELENON, SEPSECS, SGCA, SGCG, SGSH, SKIC2, SKIC3, SLC12A3, SLC19A2, SLC1A4, SLC22A5, SLC24A1, SLC25A1, SLC25A13, SLC26A2, SLC26A4, SLC29A3, SLC30A2, SLC34A1, SLC35A3, SLC38A8, SLC3A1, SLC45A1, SLC52A3, SMARCAL1, SMPD1, SNX14, SP110, SPG11, SPINK5, SPTA1, ST3GAL5, STAC3, STRC, SUCLG1, SUMF1, SYNE1, TANGO2, TAP1, TAP2, TAT, TBC1D24, TBCK, TBX6, TCIRG1, TCTN3, TECPR2, TECTA, TERT, TG, TGFBI, TGM1, TGM5, THG1L, TIMMDC1, TK2, TKT, TMEM147, TMEM216, TMEM260, TMEM67, TMPRSS3, TMPRSS6, TPI1, TPK1, TPO, TPP1, TRIM63, TRIOBP, TSEN54, TSPEAR, TTC21B, TTC29, TTN, TTPA, TUBGCP4, TUBGCP6, TWIST2, TYMP, TYR, UGDH, UNC45B, UROC1, UROD, UROS, USH2A, VARS2, VPS11, VPS13A, VPS33B, VRK1, WASHC4, WDPCP, WDR35, WDR72, WDR81, ZMYND10

Column: pgen.1011755.s007.xlsx-TableS3-Unnamed_0
Genes (21): ABCB4, BBS12, CNGB1, COL18A1, COL27A1, COL7A1, DUOX2, ECE1, EOGT, ERCC6L2, GALC, GBE1, GDAP1, HPS1, LTBP2, MRPS34, MYBPC3, MYO15A, RSPH4A, SGCG, TBCK
